Paper: PMC4145741
Gene lists read by software from the paper's tables and supplementary files (Rummagene). Names were converted to human gene symbols, whatever the organism studied; row order is not kept.

Column: emss-59947.nxml--Gene_target
Caption: using quantitative real-time quantitative polymerase chain reaction (qRT-PCR) using cytokine primers as reported in **Table 1**  Primer sequences and amplicon sizes of housekeeping (HPRT) and target genes (IL-1β, IL-6, TNF, IFN-γ, IL-1Ra IL-10, IL-8 and C5aR) expressed in humansHPRTIL-1βIL-6TNFIFN-γIL-1RaIL-10IL-8C5aR
Genes (5): IL6R HPRT1 IL10 IL6 TNF
